Paper: PMC12015526
Gene lists read by software from the paper's tables and supplementary files (Rummagene). Names were converted to human gene symbols, whatever the organism studied; row order is not kept.

Column: 41598_2025_92403_MOESM1_ESM.pdf-0-Statistic
Genes (8): C2, C3, C4A, C5, C6, C7, HMX1, RLN2
